Paper: PMC12246114 (part 1 of 2)
Source: Rummagene, which extracts columns of genes from supplementary tables. Genes are given as human symbols even where the study used another organism, and not in the table's order.

Column: 41467_2025_61627_MOESM8_ESM.xlsx-Figure_4E-Kmeans_cluster_1
Genes (883): ABCG1 EXT1 TTC7A RNF123 LAGE3 DELE1 NFKBIZ GPHN KLRC2 LRRC59 ADAMTS10 TMEM263 COG6 GAR1 MAP3K1 ZNF84 ORAI2 PGGT1B DONSON WDR27 PPRC1 ELK1 SEPHS1 MME SLC25A19 MIS12 CCR9 DERL1 NELFCD PLAC8 MAP3K14 FAM204A PGBD2 ZNF683 IL6ST SEC24A RASSF2 FAM24B DLGAP4 TSLIG3B ZNF654 GNA13 MCTS1 GALC FAM3C KLRB1 MAP7D3 SLC12A6 ST6GALNAC6 ZMYM1 SH2D2A MAPRE1 DDX39A FOS IFNAR1 TCEANC2 SPATA2L PABPC1 DNAL4 RAB3IP DCPH1 ACADSB COLGALT2 YIPF4 LRTOMT TCEANC MPZL3 MFSD12 MRPL40 PUS3 ZMIZ1 DNAJB11 IMMP1L TSPAN2 TMEM184C ELP5 ARAP3 ADGRE5 FOSL2 PHF6 RPS6KA5 SDF2 XCL2 PER1 OSTF1 MRPL1 SMCR8 QPCTL IFNAR2 PIK3AP1 ETFB ABHD16A CRACR2A PDHA1 CNEP1R1 FHL3 PLCL1 PDE8A STAM RORA UQCC6 NVL NAMPT CD68 ADGRG5 ELL2 NDEL1 RINT1 THAP1 DAPK2 GK5 ZBTB17 NEDD4 ZNF284 DYNLT3 ZNF646 GCSAM GPATCH4 CRBN ZNRF1 SNUPN TCP11L1 CFAP68 USP37 ZFAND2A AK9 ATAD3B BLMH S100A6 ANK1 DRAM1 FEZ1 GIPC1 PRPF38A IP6K1 DGKD CPAP CLIC1 NCR3 PGM3 DRC8 PRKAR1A NUFIP1 C12orf75 ACADVL TM9SF4 BNIP3 SC5D ANKRD28 LTA4H BBC3 FAM241A UPP1 VNN2 PURB TRIM8 ADAM12 CD244 STAT4 MAST4 SKAP2 CASS4 ATMIN GPR68 LAT2 JAZF1 MFHAS1 MPHOSPH10 FCHO2 ERGIC2 PVRIG CR1 DPY19L3 DYNLL1 TTLL4 DIAPH1 DROSHA STRN SMG8 RETREG1 TRIM23 NAA25 TANK RAB37 WWC3 TMEM18 ERCC3 PCK2 POLR2K MACO1 TTC33 MED30 CCDC28B SRP54 DUS3L NBPF10 GPR137B ALDH18A1 KLF7 CASTOR2 ZNF136 SNX12 OASL KLRD1 ZBTB43 SLA2 MXD1 ZNF121 VPS37B HIC2 CADM1 XRCC1 MRPS11 HUS1 GOLT1B TTPAL DDIT3 STARD9 ZZEF1 CDIP1 TFDP2 OSGEPL1 SLC6A6 PHF5A EIF4EBP1 PRSS23 CPLANE1 SNAPC2 SIAH2 SYNGR1 PTGER2 KPNA2 CISD1 NBL1 CEP43 APOL3 SLC14A1 PTPN22 AP4B1 GNL3 VIPR2 DUSP10 NAGK YARS2 REPS1 GLIPR2 METTL25B SLC4A10 FAM133B MNAT1 TBK1 AARS1 RTKN2 NRIP1 WRAP53 CFAP20 GOT1 INTS6 PAAF1 TMEM38B COX7B RNF8 ZNF593 JOSD1 TMEM70 ERCC1 ABCA7 ZNF394 AHI1 PLD1 FUBP3 CREB3L2 TNFRSF18 MYBL1 EAF1 POMC RBMXL1 SVIL PEAK1 RAMAC RBBP9 PHYH BBS7 IDUA TNFSF10 GFOD1 BCAT2 FKBP11 BCCIP RPS6KA3 TMEM230 B4GALT5 ACOX1 ZSCAN2 SOS1 METTL25 ZNF264 LPAR5 LMO4 HTATSF1 ELL ALAS1 NR1D2 TMEM14C DENND1A KIAA0930 CLEC11A TNFAIP3 PRUNE1 ITGB1 ZNG1B ACER3 IPMK PTGDR ARFGAP3 SUPV3L1 NRAS C1orf162 HSPH1 CYB5A WDR74 PIP5K1A GLRX TTC4 SKIL WARS2 UQCC5 ZNF267 CRYBG3 STAM2 MATK ZMYND19 CLINT1 MEF2B MAD2L1BP CHM WARS1 SOX13 ARL8B JAML GZMH MADD MAP3K2 AHCY FAM13A RNF115 ZNF678 TUBG2 SEC14L1 PLEKHM2 CD7 VPS54 FTH1 IL18RAP GNLY SESN1 MRPL28 AOAH SEC61A1 SQSTM1 ESYT2 NAALADL1 TXNDC15 DNAH1 FRS2 PSTPIP2 PDE9A AKAP8 CEP63 LRRC58 DPM2 RWDD3 NFE2L1 RARA DBN1 TMEM131L PIGK ADCY9 DIMT1 ATF4 MZF1 H2AC11 SPPL2A DEPDC5 NCOA4 NFKB1 NBPF14 PTGER4 MCCC1 ITM2C TRAK1 ABHD17B G6PD ERVK3-1 GLIPR1 CRY1 MTHFD2 U2AF1L4 WDR83 FH MIER3 CDC27 RIPOR1 CMTM8 ARRDC2 PSMG1 PDIK1L ZNF681 PIGX HIVEP1 TANC2 TMCC3 KLF11 LYRM9 PLPP1 ODF2L HEXIM2 PDE4A BZW2 TSNAX LZTFL1 TMEM208 DYNC2I1 BLK MEF2D HDLBP CHMP1B LYSMD3 OTUD7B DPP4 GALNT6 PCNT PKIA DUSP1 PRNP DENND4A EIF4ENIF1 NELFA NDE1 KIF5C ZEB2 REXO4 TGFBRAP1 CLOCK PPP1R15A GABPB1 EMG1 LMNA ZNF354B CTSF TMIGD2 ALG11 RHOT1 HARS2 PPM1A SERTAD2 PRKAR1B GMNN CUBN ZNF286A BOP1 SLC1A5 CINP TRIO ARHGAP10 PDRG1 HSBP1L1 NOC3L TBCD ASMTL TRIM5 EIF2S3 SRPRB TMEM39B MYO15B MAPRE2 FASLG POMP RCN1 CSNK1D TFB2M SYTL2 PAN2 ZDHHC24 TXK CCDC107 GDPD1 CCT5 HEG1 LYRM2 GMCL1 F11R PRAG1 UBE2E2 FAHD2A CHP1 DSE WHAMM LNX2 FAM185A THBS1 CSGALNACT1 FCGR3A GADD45B SNRPB2 ZNHIT2 RRP12 CARD19 SPTLC2 HIPK1 IFI35 S1PR5 NSUN4 METRNL PDE7B PSMB6 SPIRE1 HIKESHI TMEM234 GPR65 DAD1 OXSR1 TXLNG SNTB1 HSPD1 PLEKHA2 C10orf88 INPP5B GPR137 GEMIN2 DOLPP1 ATAD3A GATC LUZP1 LYPLAL1 HCFC2 TYROBP NUDT5 SLC36A4 ZMYM3 SCFD1 H2BC12 PRF1 CD226 FBXO33 TMEM205 TPCN2 PPA1 PRKAB2 SYNJ2 PRKCE NCOR2 COMMD7 LRRN3 ZNF600 YPEL2 B9D2 TARBP2 ELK3 NME7 CALCB HMGN3 ZBTB21 FBXL16 TBC1D31 OXNAD1 CXXC1 STK26 BRF2 ARL1 IMPDH2 NCALD SCML1 USP30 SCML4 KIAA1958 SEL1L PITPNB DPY30 MIMS1 YIPF6 DCAF13 IRAK2 ZNF614 EIF2A NAALADL2 MAGT1 ZNF138 BACH1 HELZ MED14 AP2A1 KAT2B GPR15 SLC7A5 GNE IL10RB ZBTB10 CD96 BCDIN3D TADA3 TET2 SAMD12 ETF1 ZBTB5 COASY ALKBH2 TSHZ2 IKZF2 SNAP29 FGFBP2 GLUL NDUFA5 SLC50A1 TM7SF3 PXMP4 QTRT2 ALKBH1 CD2BP2 NR1D1 TNIP1 VAT1 MMGT1 SNED1 THEMIS2 C5orf15 ZC3HC1 CALHM2 LIPT1 TRAPPC12 DCUN1D2 MTRF1 ENC1 TNFRSF25 MGAT5 FXYD2 CEACAM21 IFNGR2 POP1 FAM216A INPP1 MGST2 GNAQ SERTAD1 NFKBIA UBE2F IL23R GEMIN6 PDE4D KLHL20 FKBP2 PRKCA TXNDC5 MYBBP1A MPZL2 UPRT VAV3 BSCL2 CEP162 GOSR1 TIMP1 OSBPL5 NFKB2 SESTD1 ALKBH3 NR1H2 SSBP2 ANTXR2 MTFR1L VPS33A NECAP1 ENTPD6 PHLDA1 YEATS4 CCDC6 VCPKMT FBLN5 CD63 CRYZL1 CEP76 SEPTIN11 TRIT1 SGK1 LAYN COMMD8 USP12 RNF146 CYSLTR1 USP20 MRPS17 TCTA BCORL1 STX2 ARL5B FCHO1 NR3C1 ATP6V1D CBL ARRB1 TRIP4 PAQR8 ZNF180 ADSL ZNF254 EEFSEC EFHD2 LY6G5C SNAI3 RAB11FIP1 ID2 EIF1AY GRAMD1B TJAP1 TIGAR GZMB STK3 RAD51C BMP2K SENP5 DDIT4 KLRC3 SLC25A4 CIAO1 TAF4B GMPS PMPCA DCTN5 MCFD2 CSRNP1 TXNDC9 S100A4 ARMCX3 NIBAN1 NIPAL3 ATF2 TBC1D14 ABI3 GCN1 TMEM167A PKNOX1 JAK2 PI4KA POLR1E ATP8A1 PXK SAR1B RPRD1B NUDT9 GNL2 LIN37 TTBK2 FANCE PEX2 TUBA1C BCL3 DSTN IMP4 NDUFA8 KLF10 ARK2N NAA30 LAIR1 SMG9 IL18R1 HIF1AN BLOC1S5 LATS2 CMIP AGAP2 MTMR14 RBM7 CPOX RUNX2 KLHL8 SH3PXD2A HOPX CAPN12 RAB8B SH3BP2 CLEC16A FANCL METTL2B EEA1 RGS2 DDX43 RHOC TLE4 KLRC1 SOAT1 LFNG LILRB1 TMEM223 GTPBP6 EXOG PPM1D SYTL3 PCSK5 TNFRSF10B PRKN ATP6V1E1 CA2 XBP1 TMEM161B TPRKB RARG IFITM2 MAL ATG2B LLGL2 LTA KIAA1586 TBC1D4 PHLDB3 IL2RA TIMM10 CEP164 IGF1R NTN4 SMC4 FAM174A SUV39H1 FAR2 RRAS2 SMG1 LYRM4 LAPTM4B DNTTIP1 SRA1 DHX32 C2CD2L ADAM8 ARCN1 BHLHE40 UBL3 CASP10 SYS1 HERPUD2 ARFGAP1 CEP19 SLC16A10 ZXDA SLC39A1 H2AC20 CD8B AGPAT4 HSPA1A CCDC88A CAMKK2 CARNMT1 BACH2 TDG BACC1 ULK1 PBDC1 TATDN2 DRC2 CCDC152 H3C4 LIN7B THAP3 MTX2 CD248 IFITM3 HDHD5 PRSS35 DCAKD FMR1 BUD13 MED19 LSM12 SNTG2 CAMK2N1 DENND1B TMEM41A XCL1 CEP85 REEP4 FBRS STX18 TYW5 MAFK GSE1 FNDC3B

Column: 41467_2025_61627_MOESM8_ESM.xlsx-Figure_4E-Kmeans_cluster_2
Genes (931): EBPL MTMR2 RRBP1 NPAT RECK USP40 ZNF512 CFAP36 ZBTB6 CHAMP1 NSG1 NRDE2 PIEZO1 FXR2 TMEM91 CFAP44 ELOA TMEM126A CD59 ATP11C TTC32 TRAPPC2B SPTLC1 IDE RASGEF1B ZNF677 ACOT13 DRG1 TIMM22 CXCL16 EXOSC4 TGFBR3 PTCD3 XYLT1 SCGB3A1 SGPL1 AFDN TYW1 OSER1 GMPR2 CDK5RAP2 BTG2 PDPR ZHX3 DIPK1A GRIP1 SNX9 SESN3 PINX1 AMPD2 ZNF331 MANBAL TEX2 C1orf52 WRNIP1 SOCS3 RRS1 ADAM17 PELI1 ERCC8 FOXP1 ANKRD37 ZNF230 LTAP1 SLC37A1 CHRAC1 LAMTOR3 RAB11FIP4 GABPA CDC26 BIRC3 EVI2A PLEKHA1 USP21 POLR2H KIAA0513 ATXN3 KCNQ5 ARID3B ZNF554 BABAM2 PI4K2A FLNB DPF2 NOP14 SLC39A11 GNAO1 MTERF1 ZRANB3 GRAP BARD1 LSM3 EP400 TOM1L2 CDK10 PDK2 ZFYVE9 PDSS2 SNRPD3 RMDN1 BTF3L4 ZNF561 DDX56 SETD1B MCM6 DAP CHIC2 BMERB1 SRSF6 NIFK INTS7 CCDC91 KIZ IGSF9B UBE3B RBKS MTFR1 DEAF1 PITPNM1 KMT2B TPM4 YARS1 CCDC7 ALG3 TRABD2A GORASP1 NBDY CCDC97 RNF2 SLC26A6 INPP5A CCR7 DNAJC11 PLEKHG2 SPART TAMALIN RNF121 HOOK1 CCNL2 EXOSC2 TIMM21 NCAPH LMBRD2 KEAP1 ISCA1 CEP135 FBXL4 NCAPD2 HSF2 CYSTM1 INPPL1 MRPL17 CHPF BRPF1 DSCAML1 VIPAS39 ZNF197 TMEM120B ATN1 TFG ZNF525 HSD17B7 MACROH2A2 PMEPA1 HNRNPH3 PRR14L DHRS3 SPON2 NUP58 CTNNAL1 SEPHS2 TMEM64 RAB33B AP2A2 NBEAL1 CEMIP2 ANO9 GCSH DLG2 CYTIP GABARAPL1 EIF2D PSMD10 MIA3 PBX3 SLC35B2 FGGY ZNF852 EVA1C GRIPAP1 FGF9 FASTKD4 XYLT2 MCTP2 PPP1R13B PCGF1 PPIL4 PTPRCAP SNRNP35 VPS25 TERF2 MED17 HBS1L DCTN4 VEZF1 NDUFS8 SIPA1L1 MOB2 STX11 PGAP1 GATD1 STXBP5 GALNT2 CCDC174 NSRP1 STOML2 NFX1 YLPM1 NAA80 GPALPP1 CD69 CNOT3 VAMP1 SDCCAG8 MAP3K13 SKI ZNF862 GTPBP3 THYN1 EXOSC3 PRDX3 TBCEL YES1 CTNNBL1 FHIT MCOLN1 TOMM34 CLASP2 GPCPD1 SPON1 RAI1 MTNAP1 LEF1 PARL NAA50 DOCK9 DNAJA2 PLA2G12A HSBP1 MYH11 FNTA PIAS3 FAM3A FUT8 NKAP ZNF134 TESPA1 LIN54 NOSIP TANGO2 BIRC2 MAST2 CBX1 FAM222B C1orf21 MTMR9 KLHDC1 BORCS7 EGLN1 RILPL1 FAM76A GGT7 MID2 PRIM1 BEX3 NBPF19 APP CASZ1 COX10 TAF9B MORF4L2 HYLS1 WSB1 SRSF2 KBTBD6 PEX5 KCNQ1 E4F1 EML5 EIF4EBP3 FBXW8 SMCHD1 PDPK1 ARL5A GFPT1 GTF3C4 ZFAND1 TRMT61B TAF1D NOTCH2NLC CREM ARID5A DPEP2 DOK1 LIPE FXYD7 PIP4P1 VARS1 CA5B HSD17B12 ASB6 NCBP2 PHF13 NAB2 PAOX L3MBTL2 ENTPD5 BCKDHA DALRD3 CDAN1 NBR1 ARB2A EIF1AX TOP1 DNAJC21 RBM4B LRRFIP2 HIVEP3 UCHL5 WDR45 RASSF3 WDR45B MEN1 KLHL21 APLP2 SLX9 TRAF4 NBPF9 MRPL52 IPO8 DDX54 TASP1 KDM6B DNAJC2 UMAD1 SPIDR CENPX SFMBT1 NOPCHAP1 NR4A2 MFSD11 SCO2 MICA ANKRD49 TCEAL4 HIP1R SLC39A10 ZNF571 ZNF550 CAMK1D GOLGA1 MAD2L1 CCNQ RASGRF2 RTL8A KIF27 ZNF709 MAPK9 SPINT2 MED16 MLST8 CDIN1 DISC1 AKAP10 THEM4 MTFP1 NHP2 PLEKHB1 DENND6A COQ9 MLH1 DPAGT1 RRAGC BNIP3L FGFR1 ABLIM1 ETFA UBTD2 ABTB3 NPRL2 SCRN2 H6PD MRPL21 NFYB SWT1 MAGOHB ZC3H18 QTGAL ZFP1 TEN1 ACAD11 AAMP CCNG2 HTT SLC71A1 AP1G1 RRM2B NCF1 VPS72 DNASE2 TEX30 ZNF124 MTMR6 NAT9 GIN1 ORMDL3 HMGCS1 SGCD TICAM1 SAMD8 ZNF777 DIPK2A UGCG SOCS5 CCDC86 ITPKC CDK16 ERO1A IVNS1ABP MRPS33 SLC25A14 OLFM2 MICAL2 NT5C2 FASTKD1 TNFSF8 RNF138 IL23A AIFM1 METTL15 ANKLE2 MORC3 ACTN1 NR4A3 PTPRJ AMMECR1 TRUB2 MTM1 AFG2B FLII YBX3 JKAMP TDP2 TGS1 PHF20 TSPAN3 C2orf76 ELAPOR2 EXOSC9 MAPK8 ATIC POLK ANXA2R CMSS1 ATP13A1 PTOV1 TNFRSF1A SNX13 PELO TYW3 MAP1LC3A SLC12A9 DNAJC16 ERFL ZFX DDB2 ZFP69B ADAMTS6 CEP83 YAE1 KLHL6 CCDC191 SERINC5 MRPL13 SLC18B1 MRPL22 EIF5A2 PYGO2 PRKRA ZNF251 SLC30A4 ARNT SNRK HSDL2 RAD51B ZNF764 ATG9A POLR3H C18orf21 PLAG1 ZHX1 ERP27 B4GALT4 E2F5 ETS2 BTBD7 ZNF26 FGFBP3 DCUN1D1 PIGA ISOC1 ATP6V1B2 KLHL36 INTS6L RNF157 CENPC NDUFAF5 SMAGP ORAI3 MRRF GSTM4 ENTREP3 TNFRSF1B GCC2 MBD6 WHRN SLC4A5 ELP6 ZNF880 PYCR2 TUBGCP6 SETD3 CD83 ID3 AGO2 SLC36A1 CYB561 SREK1IP1 TMLHE OAZ2 LPAR2 POU2F1 MMD OMA1 INTS10 APBB1 NTHL1 KYAT3 EXPH5 SLC9A6 AK6 SAP130 LYPLA2 DHRS7 NAXD TRDMT1 LRCH1 ATG14 ZCRB1 PISD TPRN NHEJ1 NR3C2 GUSB ZBTB18 NOL9 HACL1 ZDHHC4 RALA PPP2R3B CEBPG MTMR1 EID2B MBTPS2 RCOR1 LARS1 USP42 ICAM2 ZNF658 SPRING1 PRPF38B CIZ1 PLSCR3 MRPL9 BOLA2 TPCN1 STARD5 MAD1L1 WDR18 GTPBP10 FAM20B ZNF346 PIM1 LINGO1 PPT1 VRK3 MTF2 NANS SRGN ZNF189 MRPL58 PRKAB1 AP3M2 SPAG16 RELB ZBTB48 PCMTD2 POLR1C MICAL1 NLRX1 CIAPIN1 MED28 PHF1 DYNLL2 GOT2 ZMYM6 SCYL3 INTS15 BANP ZNF518B CCDC66 ALDH5A1 TMEM62 PLEKHB2 JMJD6 VTI1B USF1 KLHL18 INPP5E FAM110A OTUD6B UTP6 PIM3 MRPL12 TIMM8B NUP43 ANKRD26 TWSG1 ZNF326 TRIB3 SRSF3 PIK3IP1 MCMBP ARSA TCHP CALU DXO AIMP1 ENOX2 CREBBP TPP2 TBC1D10A COPS7B HK1 ABCB10 STAMBP RBM5 DDX21 PEMT ZNF219 BCAS2 KLHL17 KYAT1 CAND1 LSR CD300A PHF10 ISCA2 VKORC1L1 UXS1 DTWD1 FBL ERF ARMC1 DUSP4 FIG4 TTC1 CDS2 FUNDC1 DNAJC5 BCL10 RRM1 ZNF506 LZIC SIRT5 CCDC124 IFT57 APBA2 HMGA1 SREK1 CRYZ CSRP1 DDX20 PELI2 UBXN2B DHX9 PRPF18 RAB9A DUSP11 MLX SYNE3 MTRF1L FCGRT SPATA2 RCL1 SIGMAR1 MFN1 HACL2 BAZ1A AP3D1 COA4 PTRH2 MEMO1 RBAK CTSA PIP4P2 TPRA1 TNKS FBXO48 WDR91 AARSD1 CEBPB AZI2 GMIP IPO5 TELO2 NOP16 RRP7A CDC40 NAAA SLC35A2 ZNF195 CDR2 PWWP2A PTPN2 AZIN1 ZBTB33 HMGXB4 CSTF3 WDCP CUTC SLC3A2 FECH CNST GTPBP1 CUL9 CPD TMUB2 MGAT2 DPH1 FAM89A SFXN4 UNC50 NSUN6 CD55 CDK11B SENP2 TCFL5 AXIN1 SPECC1 SLC2A11 TKFC SMYD3 NLK TRAF1 URGCP ABCC10 PSMA1 BOLA2B ZNF318 FHL1 RCBTB1 SCO1 FBXL13 SAYSD1 C6orf62 FCF1 INF2 BAG2 FBXL3 TMEM242 SQLE NEURL2 P4HTM RYBP MAGEH1 APMAP ZNF579 CHTF18 AGBL5 RAB43 PEF1 MGME1 TGIF2 RNF26 TAF9 HACE1 SKIC8 ELOF1 STARD10 EXTL3 SRFBP1 BRMS1 ZNF836 AKT2 ANAPC10 COPS2 KBTBD3 S1PR1 TECPR2 MTERF2 ZNF699 RAD1 KIAA0753 ATP7A RTCB FRAT2 MAP3K5 GON7 SLIRP PXN GBE1 METTL22 ST3GAL2 AIMP2 IFT38 ZNF761 OCEL1 DERL2 NNT BNIP1 CCNT1 ZNF563 VRK1 WDR53 TESK1 EDEM1 TMEM123 DRC9 IER5 SDHAF1 DNHD1 AKTIP PIM2 POT1 RNF11 SLC25A30 SPATS2 LTBP3 NEK11 UBE4B RAB3GAP1 AMBRA1 BCAS4 ANKRD46 NECAB3 NDUFAF2 NAPEPLD HDHD3 CDK19 CDYL SYPL1 SEC22C C15orf61 SENP1 SLC26A3 GET4 ZNF548 SIRAL1 SZT2 CHCHD1 RIOK1 TSC22D3 MTSS1 EMC9 RO60 PRR7 ZRSR2 SATB1 MYC MMADHC ACVR2A ZDHHC8 PRPF19 TAFA2 DBR1 MTHFS RNF114 GARRE1 SDE2 GPR107 REPIN1 ODR4 PUS7L GIMAP6 MVB12A RBL1 JMJD8 SLC25A44 ZER1 NUS1 CCDC93 PMF1 TADA2A MAFG ZC3H12D NSMCE3 NINJ1 EEF1E1 NFIA PJA1 MMAB CTU2 NECTIN3 CCDC25 FBXO44 NDUFAF4 DNAAF2 H1-10 AP5Z1 PIAS2 TAMM41 SMAP2 CAPN1 PRKAA1 SYNJ2BP STK25 THAP2 ZNF140 FLOT2 TRMT2B

Column: 41467_2025_61627_MOESM8_ESM.xlsx-Figure_4E-Kmeans_cluster_3
Genes (776): EIF2B1 KLHL23 MBD5 REC8 EPB41L2 SMAD7 PLEKHO2 EEF2KMT PRMT3 CNOT6 ZDHHC12 IFNLR1 TRIM41 AP3S2 CHN2 BCL6 MED11 SAMTOR CRIPT MCRIP2 PIGP STN1 SAT2 TYSND1 PHTF2 TNIP3 ZNF350 TFEB SORBS3 ATP5MC1 APOBR NPTN SNX19 CDKN2D GALNT3 EFL1 UFM1 PURA ODC1 QRSL1 PABIR2 LSM4 TMX3 MED12L ATRIP UCKL1 ETV3 NFKBID SLC43A1 JUN ABHD4 PACRGL ACBD5 DUSP5 POLR2E SYMPK RPP38 RAB34 ZNF770 MAP3K8 EPS8L2 KIR3DL2 NMD3 IKBIP NSMCE2 ZMAT3 GNS C8orf33 SGPP2 ZMAT5 IFFO2 MED31 ZNF16 CEP131 KDM4B HEMK2 RREB1 LHPP RIPK3 AGPAT2 PAPSS1 MYO6 YIPF1 VPS33B ZDHHC13 RIOX1 TCEAL3 HYOU1 ACOT9 DVL2 PRR3 TC2N TCEA3 PLXNC1 POLR1A ZNF14 ERN1 CHMP2A ZFP30 CREG1 SSBP3 PNPLA7 CORO2A PERP CD160 VIPR1 TTC16 SLAMF7 FCRL6 VPS45 FBXO6 GOPC RPUSD3 MYO18A TM9SF3 MAF ENO2 GLT8D1 ENPP5 RBM43 NELFE FLYWCH1 CEBPZOS KIF13B PARP2 EIF2B2 JPT1 AKT1 TMC6 KDM3B LIMK1 BORCS6 DMWD ULK3 MED18 KLHL7 ARL10 HPF1 SHF SLC4A4 FURIN ZSCAN26 TMEM143 N4BP2 AGPAT1 PYROXD1 TUBB2A GRAMD1C GLYCTK ELF4 TNFSF12 HSPB1 ZDHHC14 PTBP2 ZNF510 HECTD2 CHST12 TSC2 ZNF568 LAG3 PRR14 RPTOR CIDEB TTLL5 ZNF549 ZBTB11 UNG ACTN4 CYRIB ZFAND4 TRAF7 DAB1 KPNA3 MYB CBX6 PIK3CG CD8A IFFO1 LIN7C RNF43 CHMP5 LY9 POP5 PFKFB3 FLT4 SELENOK WWC2 LDAH COX17 TMEM182 FXN DHX36 GLO1 CD58 MCF2L2 ABHD14A ARHGAP18 GTF3C5 UROS SLC39A13 GALNT10 PAXIP1 AUTS2 TMEM109 ZNF575 H4C3 ZNF17 RFC3 LRRC41 PGGHG SLC16A3 SGCE DHX38 EIF1AD UBLCP1 SLC27A1 ZNF626 TAF8 MRPS30 DESI2 CCAR2 VCL GSDMD TCEAL8 HYCC1 PAK1IP1 RLIG1 ACP6 CLHC1 DENND3 RFXANK FYCO1 NPIPB5 LIMD1 IVD SLC39A3 WDR73 EXOSC6 HDAC10 FTSJ3 UBAC1 SLC39A8 DUSP22 SMPD2 TAB2 TMEM238 ANO10 NEDD4L COPG2 CX3CR1 YIF1A MISP3 TPRG1 H2AC25 TXNDC17 TUBA1B RDH10 GAMT AP3S1 PPP2R3A ECHS1 FANCC NUDT3 MSH3 CBR4 SAMD9 ZNF831 SPG7 PLXDC1 TIMM17A N4BP3 TIMM29 KATNBL1 SEC11C IGFBP3 YIPF2 RNF130 PTPN6 TUBE1 PLAAT4 RHOT2 DCAF1 CNNM2 ATP9A SCRN1 BCL2L1 GOLGA8B ALKBH8 SOCS4 TTI1 NIF3L1 SRD5A1 DOCK3 PRKD3 CTSH RASA4 LNPK UBE2S EEIG2 SRGAP2C DPM3 SNX29 DFFA POLI BICRA ZBED1 VCF1 TMEM134 SMC2 UBE2H KRIT1 DPM1 FBXO38 HSPA5 ZNF436 RMND5B CYRIA ZBTB44 CYP4V2 ZNF704 TMEM184B IRAK1BP1 PHTF1 GEMIN7 GLTP LEPROT TSR1 LMTK2 LGR6 TCF19 ERO1B PTPRE TUBG1 EIF2B5 MGST3 SLC46A3 EPN1 CTSW BRWD3 RALGPS2 AGFG2 TEX264 CYB5R4 ARSG MCRS1 PGAM5 ZNF154 PRDX2 WDSUB1 KNOP1 TYW1B SPRYD3 GSTM3 RALGAPA2 NUP35 TSEN54 RCBTB2 CSNK2A1 KMT2D BRF1 NQO2 GCNT4 BLTP3A MYPOP ZNF714 MPP1 PPP2R2B ZNF80 ATG7 METAP2 JAKMIP2 SERGEF BMPR2 CPT1A DNAJB9 ALMS1 SOCS1 ACTR10 LYST WDR59 LXN ZNF266 ZBTB40 SMARCA5 ZNF555 LAS1L ZNF830 SH3BP1 ZNF232 ARHGAP31 METTL17 SLC29A3 MT1E GGA2 PARP15 BABAM1 AGPAT5 GTF2IRD2 FAM162A MIGA1 TMEM171 PCGF6 TSLIG2 CCL4 ZNF700 SLC25A13 KIAA0040 LYAR CREB3 IFT43 CCL4L2 IMPG2 MIX23 LY75 LBH ALDH9A1 SH2D3C ACYP1 MOSPD2 TRIM69 DBNDD2 IARS2 SCCPDH CCDC92 DUSP23 HSP90AA1 WDFY1 ZNF687 SS18 PTPN23 ZNF184 ANKS6 CENPV MIS18A RNPEPL1 USF2 TRMO ATAT1 ITPR3 NFIL3 CXCR6 SCLT1 HCST CXXC5 ZBTB4 ZNF891 SWAP70 GLOD4 NGLY1 GFI1 IFITM1 HIP1 PLD2 SARM1 TRMT10C SGMS1 ALCAM SERPINB6 YRDC ERCC6L2 CEP295 MAN2A2 BAZ2B MPST POC1B TMEM267 KLHL42 GALNT11 DOHH XAF1 TMEM179B ARL4A NMRAL1 PCBD2 ZNF174 ALAD GID4 ATG4C ADAM15 ZNF155 LCOR UBN1 WDR47 RER1 CXCR3 ITPRIP PTGR3 KLC2 PAK1 IL12RB1 TNPO3 FER RDX FDPS ZNF10 BTD C1RL HADH SYTL1 DAXX NAE1 ZNF507 GNPNAT1 CDKL1 PRDM8 SLC2A1 CNNM3 FKBP3 ELMOD2 MYO1D MLLT10 C6orf120 PGAP6 FAM221A SETD4 ZNF276 MRPL35 ERMP1 ACSL5 CDC42EP3 MAP3K20 NOG SAMD9L CPQ MAML3 PDAP1 MAGEF1 UBA3 LMNB2 CHCHD7 PDGFD CAMSAP1 BBS4 ABHD8 FAM149B1 ZNF92 ZNF585B ELAPOR1 ZNF672 PLCB1 TRIM22 ZNF783 CSKMT PDZD11 INTS14 PTPN7 WDR19 OBI1 LENG1 ARL8A SASH3 JMJD7 POLR3D CREBZF TRIM13 ASB7 ZDHHC21 CLMB LRRC37B ACADM EXO5 GCLM CCDC43 SNX11 CROT SLC23A2 SLC16A1 SNRNP27 ZNF669 EXOSC7 MON1A GATAD1 TTF2 ALDOC ZNF66 EHBP1 TOR1A SMARCB1 PELI3 TNPO2 SLFN12L DUSP8 ZNF397 TRAM2 ZNF865 SLC7A6OS ZNF707 RAB6A BCL2L11 DDX49 DHRS7B IFI44L DUSP14 LONP1 LRRC40 PNPLA8 ZNF696 PSTK VWA8 ZNF211 C1orf50 ZNF280B SLC15A4 FAM53C BCAP29 RPF2 SEH1L TARBP1 ZSWIM5 TFIP11 ZNF765 HPS4 ZNF844 CCL28 IFNG ZNF622 SNAP23 SPOPL PRPSAP2 BEX5 ZCCHC2 ARMC5 PTER ZNF200 TNIK COQ8A CEP104 ANXA2 PAFAH2 TRMT10B CACNB3 VRK2 CENPS GSKIP TAOK2 RIOX2 CCL5 PLAAT3 RIMOC1 COL6A2 RRP1B SLC27A3 ZNF416 SEL1L3 LRRC45 TECPR1 ECHDC2 LIMA1 INTS12 SAV1 CDK6 ANKRD36C SDF2L1 ZNF468 CERS6 CNBD2 EOMES TRIM34 ETV6 ZNF559 RABL2A MISO1 TMEM185A MED1 KDM4A PLEK BIN3 ADRB2 DPY19L1 C1orf159 KCTD10 ICMT DDX3Y RAD51D ZC3H12A ABCA10 TMEM107 DDX28 LRSAM1 LIG3 METRN OXCT1 IRF4 FCGBP CYTH3 USP53 FCSK RING1 ACAA2 TRERF1 TMEM127 PCCB DNAAF5 SRI PLCD1 C1orf35 PTCH1 SLC38A5 MBTD1 HPS1 EXD3 PLEKHA7 RPL26L1 HSD17B4 GTF3C1 ZNF75A AKR1B1 HMG20A CLK2 PRMT7 CTNNBIP1 EML3 ARF3 PYM1 UBA7 NME3 TMEM160 CRADD TBX21 ALG14 SLC26A2 GCLC FBXL12 ERGIC1 HMGXB3 MCAT CLPX DHRS4L2 HACD4 ANTKMT PKD1 WASHC2A TUBB4A IL10RA ZNF302 ECI1 ACTR6 SCRN3 CHID1 PRDM15 TOPBP1 EPOR RAB4B SAXO6 TSG101 KLRG1 MED8 TRAPPC6B BUB3 SANBR ASCC1 EFCAB7 ZNF792 RNASEH1 PAFAH1B3 MBNL3 ITGA1 GPS1 ABHD13 LRP8 PRORP BLOC1S1 APBB3 CCDC71L C1QTNF6 NOL4L SBNO2 LDB1 ALOX5AP MPPE1 EXOSC8 TRMU COX11 ABL1 DCBLD1 LRIG1

Column: 41467_2025_61627_MOESM8_ESM.xlsx-Figure_4E-Kmeans_cluster_4
Genes (904): RNPEP SLAMF1 ZNF280D NAIP NUBPL THAP5 MYLIP DYNC1I2 REV1 SRRD SENP7 TMEM214 DDX51 FAM117B CARMIL2 ZNF776 POGLUT1 PLPP5 RANBP10 VPS18 ELMO1 ATP10D GZMM PROSER1 STMN3 ARHGEF18 PRH1 AEN SHQ1 SPG21 ATL2 CKAP2 EPB41 COTL1 UQCC3 STAMBPL1 GLUD1 ZCCHC3 TCP11L2 ATG2A GTF3C3 ST7L GRK6 ZCCHC18 TMTC3 CRYL1 TARDBP EID2 ZNF181 KLC4 CD6 CMC1 TMEM120A NFRKB APLF SHISAL2A PCNX3 ZNHIT3 H4C16 EXD2 TRIM35 PRIM2 WDR5 MAN2C1 PRCP CHMP7 CARM1 TMA16 MXI1 PIGU C1orf216 USP6NL CHCHD4 DTHD1 TRIM26 TRMT44 MGRN1 IKZF5 TRRAP IDH1 MORC4 KLHL11 HIRA ANKAR FAS TUG1 OSBPL11 EPM2A HELB DENND10 NBPF15 CPEB2 RELL2 PORCN ZMYM5 ARFRP1 PLSCR1 HLTF POLDIP3 TMEM138 CXCR5 ZNF260 EZR FAAH2 COQ5 AGO4 VMAC PSEN1 UBASH3B ST8SIA1 RUNX1 NLRP3 TRIB2 ZNRF2 FBXW4 PTRHD1 PRKCB AFAP1 NBAS SLC20A1 GEMIN4 NUAK2 STAG3 KANK1 AGAP1 CDH1 SLC41A3 GXYLT1 ICOS PILRB KCNA3 NMB LZTS2 AMIGO1 LSS LPAR6 PLK3 OTUD1 GIMAP1 CAMK2D NEK7 SACS PDP1 NINJ2 TEX261 RAD18 ZNF805 ZNF624 CGRRF1 PALS1 CASP9 NCDN ABI2 SEMA4D ORAI1 RERE INPP4B CAMTA1 GIMAP4 SLC35B1 SIPA1 ITGB2 TMEM141 ZNF280C HEATR6 STRIP1 ISYNA1 HOXB2 ZNF627 NAB1 DUSP2 SACK1G TOX ABHD18 ACTA2 UTP14A RBM38 HIRIP3 GPR18 DSTYK SPNS3 HRAS CCDC18 MFGE8 LIME1 RABL3 WDR48 TRAT1 MRM1 STK39 AMN1 CRTAM TSEN2 OAS3 MPHOSPH6 TBC1D9B WIPF2 PPP1R16B TULP4 EXOC2 LDLRAP1 RCE1 ISG15 PI4KB OSBPL3 TLK1 ATAD1 UBE2L3 UBE2E3 ZNF253 TMEM94 BOD1 RASGEF1A LMO7 GTF3C2 KLHL9 BATF TMEM41B B4GALNT3 ARL2 INTS2 SAP30 KCNN4 KAT2A SLC9A9 CNOT9 GYPC ZNF543 SRPK2 GSTK1 GIMAP5 SMC5 TM7SF2 BDH2 AGK SLC66A2 TEC CPNE8 SIT1 GZMK TMEM128 RFWD3 SYNE1 CS FARS2 SELENOM DCTPP1 TMEM117 PAIP1 C2orf69 ABCD2 TNFRSF10A TES APOBEC3D BMPR1A GMEB2 GTF2F2 MARCKSL1 ARHGAP25 RILPL2 AMPD3 NEO1 HAUS6 ARMC2 ACVR1 GIMAP8 MTCP1 TG RASGRP1 CDC25B SFT2D2 CD302 GPX7 AGTPBP1 PLGRKT ZNF558 NUDT18 KIAA0319L TNFRSF13C SYT11 CPNE2 COPRS SMS PMM1 CATSPERG WDR3 CCDC136 FCRL3 KIFBP GTF2A1 MUS81 NIPA1 XRCC4 FAM193B HABP4 DTYMK MTA1 BTBD10 SAMD3 THOC3 EEF1AKMT1 EGLN2 EHBP1L1 RAD54L2 LTB SNX4 FAM50A SELENON TBCB RHOH ZC3H7B CD84 OSGEP SCPEP1 B3GNT2 TAF11 BMI1 CD28 FHIP2B PI4K2B FKBP5 SAAL1 AFF3 BTLA SPDL1 SECISBP2 FAM53B PGS1 ZNF529 BCL2A1 MPV17 CBFA2T2 TMCO6 MACROD1 MTERF4 C12orf42 LPCAT1 PBX2 GCC1 PAG1 BLVRB BAK1 SGTB CHI3L2 IMPDH1 SPATA13 N4BP1 MMS22L CYBC1 SHLD1 FANCA OGFOD3 RUSC1 PSMC6 ZNF791 ZCCHC14 THEMIS R3HDM2 NEK4 CLYBL FUNDC2 ZNF263 MAP1S CORO7 ECE1 SP140L SFMBT2 CDHR3 ZNF226 PGP RP9 EPSTI1 AP5M1 ITGA4 PPP3CC DTX3 NIT2 CIAO3 KLF2 NFATC2 ZSCAN21 TMEM204 ILF3 MX1 PECAM1 AP5B1 RANGAP1 CHPT1 PANX1 OBSCN SLC38A10 ARID1B PKP4 THEM6 ORMDL2 RIC3 FKBP15 LUC7L CST7 XKR6 ZNF430 CBR3 TRPS1 HLA-DPB1 RBM12B GK RUVBL1 DCTD ARL16 SRSF1 C11orf24 RUFY2 OGDH CHFR ST8SIA6 IFIT5 DCP1B JADE2 CMTM7 PRR12 PEX16 ZNF649 SLC3A1 RGS19 DLEU7 EHMT2 CHERP SIRT1 EIF2AK2 NUP210 BSDC1 CASP3 RBFOX2 KIF21A LANCL1 IFI6 RNF34 SFI1 ACADS DOLK RNF213 CLN5 TMX2 ARMCX5-GPRASP2 GCA CACNA1C CUEDC2 ASAP1 PRMT6 SLC25A40 TXNIP MED25 LIMS1 RAP2B RAB29 PDIA4 LCK FHIP2A INO80D CD47 PLXND1 POLD3 DGKH TIGIT IFT27 RHPN1 PIGS ANK3 CLIP4 SNAP47 SLC5A6 SNX10 MCOLN2 RCAN3 MRTFB VOPP1 TRMT11 RTL6 ZBED6 ITM2A SH3TC1 ATG13 PYHIN1 DGKA DNLZ PMS1 MRPS22 NCK2 ARMH1 SIKE1 DAPP1 PNPLA6 HLA-DRB1 KLHDC4 PAICS MPHOSPH9 USF3 MAP2K6 EDARADD ZXDC SLC44A1 TBC1D13 FAM227B GPR132 AMIGO2 DIP2C MAN2A1 SGSM2 RBSN CDKN2AIP SLAMF6 ZCWPW2 PXMP2 C2CD5 PACSIN1 GSPT2 TAF4 COQ4 FOXP4 FAM135A MOCS2 TNRC18 MKS1 MPP7 ATXN1 IFI44 E2F3 TGIF1 TCF7 ACSL1 IL26 BCL11B WNK1 ZSCAN5A RTN4 ESYT1 HIGD1A TIAM1 MSANTD4 RNF19A RNASET2 OSTM1 TAB1 TLE3 JPT2 ZNF45 TRIOBP DGCR8 AFG2A CD82 IL21R ZNF439 AGBL3 HLA-DMA ATP6V0E2 FAF2 EPB41L5 CLNS1A CCDC134 ABAT HIVEP2 DSN1 ZMAT1 ZDHHC16 SRPK1 PKD2 BTBD6 TOR2A ZNF736 SNX18 ARHGEF9 COQ2 RNF126 FDX2 CCR4 ECPAS C19orf12 ALS2 SIRPG TRIM66 ZNF594 TMEM101 CLDND1 ARHGAP35 ZNF771 ZNF688 CNN2 PIK3CB DENND4B BBS2 MSH5 SELL RBM28 DGKZ TFPT ANKRA2 GPR183 TOP1MT ZNF18 FYB1 PARP14 ANKZF1 CCDC159 SH2B3 PIGV CD27 TRAF5 ZNF519 CARS2 WDR75 MCUR1 KMT5A STMN1 NFIC GNB5 FANCG HDAC5 MRNIP SLC35B3 CD5 SPHK2 SLC8B1 SHPRH TSLIG3A TRAPPC2 PHKB CENPL FOXO1 EIF2B4 KPNA6 ZNF789 PLEKHM3 ATXN7L3 SERTAD3 ZNF107 ELMO2 PSME3 CD200R1 STAT5A PHRF1 EPHA4 RASA3 ZNF407 DPY19L4 SLC2A4RG TTYH2 RBM45 GFUS RHBDD1 HERC6 SH3YL1 PIP4K2B ADORA2A BAHD1 QTMAN C17orf67 SFXN1 GBP3 FEN1 TAGAP LRRC8D KIAA0825 PTMS KANSL1L RPUSD4 ZNF445 ABCF3 ADAT2 ALG1 GLYR1 NFATC1 PATJ BCL9L KCTD6 ABCE1 ANKMY1 ARHGAP4 PDE4B UBASH3A STING1 PLPP6 KIFC2 MINK1 HLA-DPA1 RFFL GZMA STXBP4 DLD PSMD12 DIS3L HTRA2 TSPAN14 LAX1 LRRC8C CEP128 FASN PPP1R3F LEO1 NOTCH1 CRIP2 ATXN7 VSIR IGFBP4 SLC25A53 PIP4K2C GALK1 MRPS18B ANAPC1 PSMG4 KANSL3 F2R ZNF48 TNFRSF10D UBA2 CREB1 MSRB1 MMS19 LRPPRC SMIM12 RMND1 CETN3 ZNF268 ACSL6 C2orf68 MID1IP1 PIGH FAM120C COX15 KRABD3 IFRD2 BAG1 SH2D1A GPAM ELOVL5 PLP2 C16orf54 ZFYVE26 C1orf56 DDX42 MED15 TNFAIP8 NADK RIPOR2 RASGRP2 LRRC8B NR1H3 FIRRM CNIH4 DTX2 HAGHL TFAP4 TPK1 ADARB1 SUN1 DIAPH2 L3MBTL3 TMEM87B GALM ANKRD36B DHFR KCTD5 DENND2D SPOUT1 MARK4 PRR5L MED9 PASK NHLRC3 HERPUD1 RITA1 KDM5B FABP5 PDGFB OPTN TMEM14A FBXO4 SLC37A3 ABCD3 PTPRK CRY2 CRAMP1 IER5L VILL UTP25 TYW2 CMTM1 TMOD2 TBC1D15 DGAT1 FBXL8 MAN1C1 USP22 MAPKAPK3 PHACTR2 RPGR CCDC167 GEMIN5 ARHGAP21 ZNF101 USP45 PEX26 MX2 SLC39A4 UFSP2 ASF1A THAP4 TNFSF9 SLC38A6 TM2D3 THOP1 TRAPPC8 BTN3A3 NUP188 BLVRA GAA NT5E KIF22 CD74 PLEC LARP7 KLF12 TRIM59 ERCC2 WDR44 DMAC2L LGALS3 GRINA PREP VSIG1 FASTKD3 SERPINB9 C9orf72 ATP6V1C1 MTLN PHACTR4 DZIP3 NOP9 HNRNPLL REXO1 SEMA4C KMT5C WDR36 TTC27 ZNF518A ZEB1 PRPF40B FIZ1 AHCTF1 TCOF1 FLVCR1 STRBP COG2 CARS1 EDEM3 CLCN7 BICDL1 RGS1 TTC9 ODF2 MNT ZNF821 ZNF737 SLC7A6 LMF1 AIF1 TMEM170A VPS8 SUFU ATF7IP PHF19 DYNC2H1 ATXN7L1 ARHGEF2 EXOC5 ZSCAN18 TMEM161A KIF16B RGCC NDRG1 ZNF395 IMPA1 GNL1 TRADD CILK1 COMMD4 TBL2 CD81 GTF2H1 TMCO4 CDADC1 NELFB TMEM69 PPME1 POLR1B DRAM2 SLC25A46 NOB1 PICK1 TOM1 PRKRIP1 CKS1B HAPLN3 SFT2D3 TBC1D1
